Paper: PMC2874623
Source: Rummagene, which extracts columns of genes from supplementary tables. Genes are given as human symbols even where the study used another organism, and not in the table's order.

Column: v1.xml-Table_1-Gene
Genes (20): ANO4, BFSP2, CDH13, CDH23, CLNK, CLOCK, COL19A1, CREBL2, DAPK1, DYRK1A, EIF4E3, FUNDC1, LAMB1, MRPS18C, PTPRF, SMOC1, SNAP25, THUMPD2, TSPAN13, ZNF180
